Paper: PMC1762324
Source: Rummagene, which extracts columns of genes from supplementary tables. Genes are given as human symbols even where the study used another organism, and not in the table's order.

Column: pone.0000098.s002.xls-Hoja1-Symbol
Caption: Down-regulated genes(0.03 MB XLS)  Click here for additional data file
Genes (47): HBZ, FOXP2, S100A8, HBB, ALOX15, DLAT, AGPAT2, ACOT2, OPRD1, ABCB5, SCML1, NAMPT, KCNA7, AOAH, SLC6A2, NTSR2, DNAAF5, FAM163A, STEAP2, GRK3, IL3, TRIM61, CTCF, UBOX5, PSMD3, NHLRC2, REG1A, CA8, SPRR1B, RPS4Y1, NUDT7, B9D1, GPAA1, TOPBP1, NCR1, SKI, SELPLG, NET1, PHC1, KRT17, SPRR1A, ELL3, HBA1, NBR1, SHOX2, ITGAM, ZNF18

Column: pone.0000098.nxml--Symbol
Caption: an at least 3-fold difference was 1,091 and 89, respectively (Tables S1 and S2). **Table 6**  Selected up-regulated genesTP53NDUFA13NDUFA3NDUFS5NDUFA1NDUFB1NDUFA5NDUFB10NDUFB2NDUFA6UQCRQCYB5R3UQCRBCYP4Z1COX7CCOX6B1CYP4X1CYB5R1CYP2A7HLA-AHLA-DOBHLA-BIFITM2IFRD1IRF7NME1SymbolABCB5
Genes (27): NDUFA13, UQCRB, COX7C, UQCRQ, NDUFA6, HLA-A, CYP4Z1, HLA-B, NDUFB1, CYB5R3, CYP4X1, IFITM2, NDUFS5, TP53, COX6B1, NDUFB10, NDUFA1, CYP2A7, NDUFB2, IRF7, NDUFA5, NDUFA3, CYB5R1, NME1, HLA-DOB, IFRD1, ABCB5

Column: pone.0000098.s001.xls-Hoja1-Symbol
Caption: Up-regulated genes(0.17 MB XLS)  Click here for additional data file
Genes (684): CUEDC2, ATP6AP1, EPRS1, TMEM9, UQCRB, UBXN4, HMGCL, IGL, NDUFB10, LHFPL5, LPCAT4, PARK7, BPIFB2, RPS9, UGGT2, ZC3H3, SPINT1, STYX, PFN1, TRIP6, SUMO3, IGLL1, SEMA4A, MYOT, TYW3, EHMT2, C1QTNF5, ACAT2, RPS27A, RALGDS, KLHL9, PROM2, RMND5B, GALP, PSMB6, C3orf62, NDUFA6, TST, PMVK, SCNN1B, ICMT, RPL23A, SLC17A9, ZNF439, ARHGAP5, RPL26, CA7, SLC16A2, AGK, SMO, CCDC47, MYBL2, POLE4, USF3, TAF12, ARIH2, TNFAIP8, CHCHD10, CHST13, MRPL45, POP5, TIMM13, RBM22, NHS, MAOA, ATP13A4, SEC31A, RPLP1, ANKHD1, GPR83, PGAM2, ADSL, ATXN7L1, TALDO1, CCT7, ELOVL6, TBCD, SDF2L1, KIAA1217, RCL1, ZNF45, FFAR3, ZNF227, AFG3L2, STX5, RPL41, FAM3A, ZNF354C, JARID2, MICOS13, NBEAL1, CYP4Z1, KANK4, TOMM7, RPS27, TPTE2, ZNF493, TIMM50, FTHL17, CLCN5, EIF1AY, DRD4, PSMD1, RER1, SSR1, ATP6V1C1, CREB5, RPS2, NDUFA3, SERPING1, IRF7, ELOB, SNF8, ZNF592, ARF1, SF1, WDR46, TPSAB1, SCRN2, ERC2, TM7SF3, MAS1, GATD3, FAM13B, OGT, TMEM80, RPL27, MRPL39, GABARAP, INAVA, PLRG1, IFITM2, NPAS3, SPDEF, TFDP1, CHN2, SNRPD2, CCZ1B, EIF4B, ZNF211, UNC45A, LIN37, NUP153, HCFC1R1, FIS1, PRKACG, KIAA0586, FAM156A, SNAI3, ZMPSTE24, CUX1, TFF2, F11R, GGNBP2, RPL7, SHISA2, TRPT1, WNT1, CTNND1, SLC3A2, CENPN, PTPRJ, MMAB, ATP5ME, RAD21, GUK1, PIERCE2, NDUFA5, MGP, ATP5F1E, TPI1, PPP1R9A, ATG10, PYCARD, ZNF441, PIGS, GSTT2, DNHD1, STAG1, EIF3L, PGM1, DNAJC3, SRXN1, CLIP1, SERP2, RPS19BP1, NR2C2, ELL, FOXP1, NPR1, EXOC7, EPHA8, IFT57, BAG1, TMCO1, PAFAH1B3, GOLGB1, ZNF398, HFE, BPGM, DPY19L3, NFATC2, PUF60, RNF152, MLLT10, SNRPB, PP2D1, LRP10, TLE5, NOD1, PMM2, ALDH18A1, MYCBP2, TRAF2, SLC23A3, NUMB, GFRA2, CAMLG, TCERG1, TGIF2, RAP1A, ZNF540, SYT6, UBE2L6, CDK4, DDX27, MTMR4, NAP1L1, LASP1, OAZ1, HLA-B, RPL10A, OCIAD2, AKR1A1, TPM2, HIGD2A, KLF6, IGBP1, MICAL3, RAB1A, COA3, IFT22, ZNF701, NCEH1, SF3B6, MRPS5, RABGEF1, MYL6B, MED8, RPL18A, ARL6IP5, TAFA1, KCP, MPST, S100A6, RPL31, F12, ACAD9, DCP1A, CST4, SAMM50, MEMO1, SLC22A17, EPN2, COPS4, NF1, PBX2, RPL34, SLC6A2, C9orf152, PSMB2, NDUFA13, LPIN3, CDK12, S100PBP, RNF187, FAM241B, RALGPS1, HK1, SRPK3, TIMM8B, CDADC1, AKR1C2, GNPAT, FST, SEC11C, NCOA4, COL26A1, HSBP1, COMMD6, TUBB6, YWHAQ, TOMM20, PRPF18, ASB7, HSPA8, ATP6V1B1, DNAJA3, OBSCN, EEF1D, LUC7L3, SIPA1L1, SLC12A3, COX6B1, ZFR, GFRA3, ULBP1, SLC2A9, MARK3, CCL4, PHC2, ZNF621, LGALS2, BAD, NREP, MBD6, NR3C1, FYRD1, LGALS1, RPL39, CTSK, CYB5R3, NDUFB2, ADIPOR1, IL1RAPL2, PRKCSH, PSMA4, RPL36, ACAA1, RPP21, COQ4, TIMP2, ARCN1, CCL22, DCLRE1C, RPL17, GPS2, SRP72, LRFN1, TSPAN10, MYOM1, PSMA2, MME, COMMD1, CRYBA4, USP33, BPTF, SSBP4, CYTH1, SLC61A1, HYI, MIS12, PSD3, PTMA, SYP, ARHGEF12, ANKFN1, RPS6KA5, FXYD5, GLYR1, CLASP2, ART4, IKZF1, ATP5PF, CYB5R1, SOX9, NUDC, LEF1, CERS5, CDK11A, EMP3, NSFL1C, SLC8B1, P2RX3, NCOR1, CANX, H3-3A, ARHGAP23, NALCN, PLXDC1, ITSN2, ST8SIA2, RXRG, SLC25A5, PSMB9, GSN, SIDT2, PTK2B, ADGRA3, RAB3D, PPIL4, IFRD1, ZNF622, NALF2, TRIP10, RPL37A, SNRNP70, HMGXB4, PIP, ANKRD44, PARP1, ATP5MC3, CDC37, GRAP, SNRPG, DBF4B, NR1H3, GJD4, SLC6A13, DYNC1LI1, ARHGAP40, TENT5A, GOLM2, ROMO1, MUC1, SUFU, ERO1B, GRK4, TP53, MIMS2, PSMB1, CYFIP2, GRWD1, PHB1, HENMT1, YTHDF1, SDHAF3, PARP14, THRAP3, RPS11, RFX1, UQCRQ, OGG1, SHOC1, NAA38, ROBO2, STAB2, TRAPPC4, TMA7, NDUFA1, TRIM46, MRPS12, CBX7, ISCA2, EDDM3A, MGAT1, CUL1, FLOT1, SFSWAP, ZFAND2B, BCKDK, CDR2, MRPL11, NEDD1, CLYBL, MBOAT7, POLR2L, LY86, LGR4, TIPRL, SCAP, BOLA1, TSPO, DYNLL1, TSPAN18, NDUFS5, MUC7, PPIAL4A, POLR2J2, RPL13, PCCB, PPP2R1B, GALNT7, SLC22A16, SCARF1, COPE, TRIB2, HAAO, CEL, IGF2BP2, FTH1, JMJD1C, TFCP2, CDC42, NMD3, PSMD8, CCL28, NDUFAF6, SLC30A2, PRB3, TBX18, RPL24, EFHB, ALDH9A1, KLHL23, CCT2, SNU13, PASD1, CCDC82, LRRC40, HPS3, CHRNA1, EIF4G3, NPHP4, COG5, INO80E, MKS1, COX7C, NPDC1, THEM6, TMEM260, PPP1R12A, TENT4A, MTA3, NSDHL, TRAPPC6A, EXOC3L2, RPS12, USP49, TSEN54, CHD2, SPTSSA, FAM50A, FBXW4, SOX1, TCF12, GANAB, ANKIB1, TMED3, PYCR3, ASIC4, SMURF2, ARL2, PRKG1, RGS9, HLA-A, CD63, AQP10, RTN4RL1, ACIN1, CACNG6, LPGAT1, SLIRP, GCSAML, HDGFL1, VEGFB, ANAPC11, RIN3, SLC19A2, STX11, THY1, CYP4X1, RAB6A, MMP10, ICAM1, CIB1, ADAMTS10, DDT, PSMD4, USP40, ASAP3, METTL6, XYLB, NME1, PEBP4, DCAF8, FSTL5, ZNF519, RBM4, FAM120A, C4A, EPC1, NAA10, TMSB10, HINT1, ME2, SERTAD2, NCF1, ELK3, TEC, FAM162A, PLCG1, DACT2, CCM2, CNNM3, WBP4, METTL3, IRX3, PSMC6, KRTAP4-7, RGS9BP, DDX46, GAMT, BRD8, HPSE, RSPO4, PCBD1, ZDHHC7, CHCHD2, LRRC8E, OR9I1, MRRF, SAMD4A, TAS2R5, CASD1, RABEP2, OGA, RIPK1, CFAP300, CD1C, UQCC2, MOB4, OPA1, AKR1C4, ZNF556, EPAS1, ATXN2, LPP, MMP25, DNAJC8, STK38, COL4A6, SELENOW, AURKAIP1, SRP9, ASPH, PRR13, PUM1, GP2, GPBP1L1, RBL1, HEBP1, HLA-DOB, COL1A1, NRXN2, KANK1, RAB3A, RAB13, SNRPB2, GLA, FOXD4L1, SSPN, KDELR3, MRPL53, HINT2, HINFP, PFKFB4, MAP2K3, RSRP1, CYP2A7, ZDHHC17, CHMP5, SPSB2, SLC25A13, REEP4, SHANK2, PCDH15, ANXA2, SMARCC1, PSMB3, NTAN1, PRTFDC1, TACC2, RAB30, DSCC1, UBA52, TBC1D1, SARAF, RWDD1, NSUN4, FDPS, UBXN11, MECOM, NDUFB1, ERLEC1, EFHD2, NXPH3, DBI, SLC35C1, RGS7BP, ITSN1, MRPS24, MRPS18A, IDH3G
